Paper: PMC12607950
Gene lists read by software from the paper's tables and supplementary files (Rummagene). Names were converted to human gene symbols, whatever the organism studied; row order is not kept.

Column: ijms-26-10411.nxml-Table_2-Unnamed_1
Genes (8): CD83, CD8A, COL1A1, GNLY, KRT18, MS4A1, PECAM1, RGS5
